Paper: PMC4592998
Source: Rummagene, which extracts columns of genes from supplementary tables. Genes are given as human symbols even where the study used another organism, and not in the table's order.

Column: 2165.nxml--Gene_Complex
Caption: that may carry multiple polymorphisms, as appears to be the case for human ND6 (**Table 4**)  The sensitivity of NI to sampling1 European1 JapaneseaNIdATPaseCOICOIICOIIICyt-bND1ND2ND3ND4ND4LND5ND6All codingNITG (C.I.)e
Genes (10): MT-ND2, MT-ND5, MT-CO1, MT-ND4, MT-CO3, MT-ND1, MT-ND4L, MT-ND3, MT-CO2, MT-ND6

Column: 2165.nxml--Gene
Genes (12): MT-ND2, MT-CO2, MT-ND3, MT-ATP6, MT-ND1, MT-CO1, MT-ND4, MT-ND4L, MT-ATP8, MT-ND6, MT-CO3, MT-ND5

Column: 2165.nxml--Sample
Genes (11): MT-CO3, MT-ND6, MT-ND3, MT-ND2, MT-ND4, MT-CO1, MT-CO2, MT-ND1, DNAH8, MT-ND5, MT-ND4L
